Gene lists read by software from the paper's tables and supplementary files (Rummagene). Names were converted to human gene symbols, whatever the organism studied; row order is not kept.

Genes (49): CD274 ITGA1 ITGA6 NT5E KIT LEPR TNFRSF10D ITGAV FZD9 F3 CSPG4 LRRC75A SUSD2 CMKLR1 ENG PDGFRB SERPINF1 S100A9 ALCAM EPHA7 BST2 CD200 THY1 ISLR LGR5 CD9 LGR6 GLI1 CXCR4 MCAM ABCG2 NCAM1 ENTPD1 CD44 PDGFRA HMMR MX1 TNFAIP6 PODXL TLX1 CD34 EPHA2 NGFR VCAM1 ALDH1A1 EPHB2 ROR2 SDC2 NES
Column: 12967_2024_Article_5294.nxml-Table_1-Name

Paper: PMC11094970
